Source: Rummagene, which extracts columns of genes from supplementary tables. Genes are given as human symbols even where the study used another organism, and not in the table's order.

Genes (38): IL18, IL12B, IL17A, EBI3, IL34, IL27, IL1RN, IL21, IL19, IL13, IL17D, IL12A, IL17F, IL9, IL16, IL31, IL20, IL10, IL4, IL23A, IL25, IL5, IL32, IL2, IL11, IL3, IL6, IL17B, IL26, IL17C, IL22, IL36B, IL33, IL7, IL36A, IL1B, IL24, IL15
Column: 42003_2024_5989_MOESM2_ESM.pdf-4-IL1A

Genes (38): IL4R, IL20RA, IL2RA, IL13RA2, IL5RA, IL17RD, IL9R, IL1R2, IL17RB, IL1RAP, IL17RE, IL20RB, IL11RA, IL6R, IL12RB1, IL13RA1, IL22RA2, IL23R, IL17REL, IL22RA1, IL18BP, IL6ST, CSF2RB, IL18RAP, IL2RB, IL2RG, IL10RB, IL18R1, IL3RA, IL10RA, IL17RC, IL31RA, IL27RA, IL17RA, IL7R, IL15RA, IL21R, IL12RB2
Column: 42003_2024_5989_MOESM2_ESM.pdf-4-IL1R1

Genes (38): IFNLR1, OSMR, IFNA6, IFNA2, IFNE, IFNA8, CSF2, IFNA10, CSF3R, CSF1, IFNAR2, IFNA5, IFNL1, IFNL2, IFNA4, IFNK, TSLP, CSF3, CRLF3, IFNL3, IFNA16, IFNGR1, IFNW1, CSF2RA, IFNA7, IFNL4, IFNA13, IFNG, CRLF1, IFNA17, IFNAR1, CSF1R, IFNA14, IFNGR2, IFNA21, CRLF2, IFNB1, OSM
Column: 42003_2024_5989_MOESM2_ESM.pdf-4-IFNA1

Genes (36): CD70, CD40, TNFSF13B, TNFSF11, CD27, TNFRSF1B, TNF, TNFSF15, TNFRSF1A, TNFSF12, CD40LG, TNFRSF6B, TNFRSF4, TNFRSF8, TNFRSF13B, TNFSF8, TNFRSF12A, TNFSF13, TNFRSF14, LTB, TNFRSF11B, TNFRSF10A, TNFRSF10B, TNFRSF13C, TNFSF9, TNFRSF10C, TNFSF18, TNFSF4, FASLG, TNFRSF10D, LTBR, TNFRSF11A, TNFSF10, TNFSF14, TNFRSF9, FAS
Column: 42003_2024_5989_MOESM2_ESM.pdf-4-LTA

Genes (36): CXCL2, CXCL3, CCL5, PPBP, CCL20, CCL13, CCL4, CCL7, CCL18, CCL21, CCL27, CCL11, PF4, CCL14, CCL28, CCL24, CCL2, CXCL5, CXCL10, CCL8, CCL26, CCL17, CXCL9, CXCL8, CCL23, CCL25, CCL22, CCL16, CCL15, CCL4L2, CCL3L3, CXCL6, CCL19, CXCL1, CXCL11, CCL3
Column: 42003_2024_5989_MOESM2_ESM.pdf-4-CCL1

Genes (22): CCR8, CCR7, ACKR1, CXCR1, CXCR2, ACKR4, CCRL2, CX3CR1, CXCR6, CCR10, CCR2, CXCR5, XCR1, CCR3, CCR6, CXCR4, CCR5, CXCR3, ACKR3, CCR9, CCR4, ACKR2
Column: 42003_2024_5989_MOESM2_ESM.pdf-4-CCR1

Genes (35): SLAMF8, TOX2, CD48, CDK5R1, SLAMF6, TIGIT, GPR34, FOXP3, BATF, LY9, CD84, CTSW, CD274, GATA3, P2RY10, BCL6, SOX4, SLAMF9, ICOS, BTLA, ICOSLG, SH2D1A, FYN, EOMES, CD200, GPR174, SLAMF1, RORC, GPR183, SLAMF7, TBX21, NFATC1, CTSB, CD244, PRDM1
Column: 42003_2024_5989_MOESM2_ESM.pdf-4-PDCD1

Genes (37): FCRL4, E2F2, IRF6, CCNC, FCRL3, IRF5, CCNB3, E2F1, IRF2, IRF4, CCND3, CCND2, IRF7, IRF9, CCNB1, CCNA2, CCND1, S1PR3, IRF8, S1PR5, CDK1, SUCNR1, IFI44, FCRLB, IRF1, FCRL2, FCRL6, CCNE2, FCRL5, FCRL1, IRF3, S1PR2, CCNE1, MAF, FCRLA, S1PR4, CCNB2
Column: 42003_2024_5989_MOESM2_ESM.pdf-4-S1PR1

Genes (38): RUNX2, GZMH, PLEK, ADGRG1, LYPLA1, BACH2, CD28, KLRG1, VCL, SYNE1, CRTAM, GZMK, ZNF683, LPAR2, LPAR6, CST7, PRSS23, LPAR1, NKG7, GZMM, GNLY, ZBTB7B, PFN1, GZMB, LPAR5, LPAR4, DIP2A, LPAR3, TCF7, EFHD2, SPON2, KLRB1, RUNX3, FGFBP2, PRF1, RUNX1, ZEB2, PTGDR2
Column: 42003_2024_5989_MOESM2_ESM.pdf-4-GZMA

Genes (322): IL31RA, PRDM1, CCND2, IRF1, GPR174, TNFRSF10B, TSLP, CSF2RA, CD200, TNFRSF19, TNFRSF12A, IL1R1, IL1R2, IL17RB, VCL, TNFSF10, IL22RA2, IFNGR1, IL12RB2, CXCL16, IL37, CXCR2, LPAR6, TNFSF15, IL6R, IL12B, TNFRSF10A, BTLA, TNFRSF18, TNFRSF10D, E2F2, TNFSF4, CCL27, IFNA7, IL1B, IL17F, P2RY10, CXCL2, CTSB, IL21R, IRF5, IRF3, CD244, CXCL13, CD84, LPAR4, IL17B, TNFRSF14, IL17RD, BATF, IFNLR1, CCR3, IL36B, IL17A, IFNB1, SH2D1A, GPR34, CD28, IL11RA, CXCL8, ACKR3, IL2RA, GATA3, CXCL1, CD48, IL7, IFNAR2, IL10RB, IL22RA1, SUCNR1, IL36G, S1PR1, IL1RAPL2, LPAR3, PDCD1LG2, IL3RA, IL24, CXCL9, KLRG1, PLEK, IL5RA, CCR1, FCRL4, CCNE2, CSF3, IL12RB1, IL13RA2, FCRL1, IFNA17, CCNE1, LPAR5, ZEB2, CD70, IL13RA1, CD27, SLAMF1, SYNE1, CCND3, CCL28, CX3CL1, CCR6, GZMH, CCL3L3, PRF1, LTB, ZBTB7B, IL4, PFN1, SLAMF9, CD40, IL15RA, IL18RAP, CRLF1, IL2RG, CCR4, CDK1, FCRL5, LPAR1, IRF8, TNFSF13, CCR7, IL23A, FYN, CCL4L2, GZMK, OSMR, CCNB1, ACKR1, CDK5R1, TNFRSF8, BCL6, IL21, ICOSLG, TOX2, IL20RB, CCND1, CCRL2, EOMES, IL4R, RUNX1, IL38, SLAMF6, IFNA16, IFNL2, FOXP3, CCL13, S1PR4, IL10RA, TNF, IL13, TNFSF9, TNFRSF1A, IFNG, CXCR3, IL1RAPL1, IL25, LTA, IL18BP, CCR8, IL5, TNFRSF11B, TNFSF8, PF4, IL1RAP, CCL11, CCR5, IL17RA, CXCR5, CCL1, TNFRSF21, IL17D, ICOS, EBI3, CCR10, IL26, TBX21, IFNL4, IRF6, XCR1, IL1A, CCR9, CXCL14, IFNA5, TNFRSF11A, IFNA1, CXCR1, BACH2, E2F1, OSM, KLRB1, FCRL6, CCL7, TIGIT, TNFRSF9, LY9, IL33R, CCL5, CCL20, FCRL2, IL12A, LIF, CRLF2, IL34, S1PR3, GPR183, CD274, IL36A, IL36RN, SOX4, IL18, LIFR, IFNA4, RUNX2, CSF1, IL17RE, CSF1R, SLAMF7, TNFRSF4, CCL4, TNFRSF13C, IL33, CRLF3, TNFRSF1B, IL19, TNFSF13B, CCR2, XCL1, FCRLB, CTSW, IL27RA, RELT, METRNL, TNFSF12-TNFSF13, IL16, CSF2, SPON2, TNFSF18, CCL3, ADGRG1, S1PR5, FGFBP2, CXCL11, EFHD2, TNFRSF25, GZMB, CXCR4, CST7, PPBP, TNFSF12, TNFRSF13B, LTBR, PRSS23, IFNA2, CD40LG, GZMA, ZNF683, ACKR4, CXCL3, IL6ST, IFNA21, CRTAM, IL10, CSF2RB, IL2RB, TNFSF11, IL32, IL15, TCF7, FCRLA, CCNA2, CCNC, PTGDR2, IL11, IFNK, GNLY, CXCR6, FASLG, NFATC1, CX3CR1, SLAMF8, GZMM, CCNB3, CCNB2, IL17RC, IL3, MAF, IL36R, CCL18, ACKR2, IL9R, LYPLA1, IL2, DIP2A, IL23R, IRF7, IRF9, CCL2, IRF2, IRF4, IL22, CXCL10, LPAR2, IL7R, IL18R1, FCRL3, IFNE, IL17REL, NCAM1, IFNAR1, PDCD1, IFNL1, TNFSF14, NKG7, CSF3R, IFI44, FAS, IL1RN, RUNX3, IFNGR2, RORC, S1PR2, XCL2
Column: 42003_2024_5989_MOESM4_ESM.xlsx-Fig_1e-PCA_of_each_Tph_subset_based_on_the_selected_357_genes

Genes (45): IL17A, CXCR6, IL21, CXCR1, IL4, IL7, CCR1, ICOS, CCL3, MAF, IFNG, CCR2, CCR5, TOX2, CD40LG, SH2D1A, IFNA2, CTSB, SLAMF6, CD200, IFNL1, IL10, CXCR4, CCR8, FYN, IL17F, CX3CR1, CCR6, CXCR3, CCR7, CXCR5, IL2, SOX4, TNF, NFATC1, CCL4, TIGIT, CCR9, CXCR2, IL6, BATF, PRDM1, CCR4, BCL6, CCR3
Column: 42003_2024_5989_MOESM4_ESM.xlsx-Fig_3a-Heatmap_of_the_pivotal_gene_expressions_in_each_Tph_subset

Genes (42): CD28, TBX21, FASLG, B3GAT1, PRSS23, GZMM, GZMK, PLEK, RUNX3, EFHD2, DIP2A, CD244, LTB, ZEB2, PFN1, GZMH, METRNL, CD27, ZBTB7B, SPON2, VCL, KLRG1, FGFBP2, GNLY, EOMES, ZNF683, TNFRSF9, S1PR5, CST7, GZMA, TCF7, NCAM1, SYNE1, ADGRG1, GZMB, CRTAM, SLAMF7, IL7R, NKG7, FCRL6, FOXP3, PRF1
Column: 42003_2024_5989_MOESM4_ESM.xlsx-Fig_3a-Unnamed_8

Genes (17): MAF, PRDM1, GZMB, IL21, PRF1, IFNG, SH2D1A, BCL6, GZMH, TNFSF13B, TBX21, GZMK, GNLY, ICOS, EOMES, PDCD1, CD40LG
Column: 42003_2024_5989_MOESM4_ESM.xlsx-Fig_3b-Unnamed_2

Genes (17): ZNF683, RORC, SOX4, ZEB2, FOXP3, EOMES, MAF, GATA3, ZBTB7B, BATF, RUNX3, TCF7, TBX21, NFATC1, BCL6, PRDM1, TOX2
Column: 42003_2024_5989_MOESM4_ESM.xlsx-Fig_3c-Unnamed_2

Paper: PMC10918188
